Paper: PMC10823616
Source: Rummagene, which extracts columns of genes from supplementary tables. Genes are given as human symbols even where the study used another organism, and not in the table's order.

Column: 12935_2024_3229_MOESM1_ESM.xlsx-Table_S1-Table_S1_Pyroptosis-related_genes_list
Genes (225): H4C15, STAT3, DNMT1, MAPK11, CHMP2A, SLC30A7, SNRPN, AIM2, IL1A, H2BC15, DPP9, EED, PINK1, CHMP3, USP14, H2AC7, IFI27, H4C11, HMGB1, GSDME, H4C13, SYVN1, H2AZ2, PRDM1, TRAF6, H3C2, IL17A, H3C15, H2BC17, NLRP9, H2BC6, H4C4, PAK2, IL18, NAIP, PGF, CASP6, PTPN11, POLA2, H2BC9, TRIM21, VDR, APOA1, PIF1, CTSV, CASP7, NFE2L2, RBBP7, TNF, UTS2, TNFRSF11B, BAK1, MLKL, EZH2, H2BC13, SEZ6L2, ZBP1, H2BC4, IKZF1, NLRP3, RNF103-CHMP3, CASP3, CHMP4C, TXNIP, IL36G, H2AC20, CASP8, CEBPB, H2AJ, IL1B, ELAVL1, H3C10, CHMP7, CAMP, H4C8, YTHDF2, H2BC5, CASP4, H4C9, H2BC12L, ATG5, GSDMB, IL32, DPP8, GSDMD, RBMX, H4C12, H2BC12, H2BC8, TET2, ELANE, H3-3A, H3C13, TUBB6, H2BC7, USF2, TP53, H2AC18, H2BC3, SIRT1, H2AC14, CXCL8, NLRP6, H3C8, IL37, INPP5D, H2AC19, NEK7, H3C3, GBP1, DNMT3A, IKBKE, SQSTM1, TREM2, NEDD4, H3-3B, FOXP3, FAT1, H2BC1, H2BC11, NLRC4, H2AB1, SLC16A4, ANXA1, NLRX1, TFAM, CASP1, CHMP2B, CARD8, H3C4, CHMP4B, PKM, AGER, SNIP1, GJA1, IRF2, H3C6, CTSG, UBR2, TP63, GZMA, DNMT3B, H2BC14, H4C3, FPR2, NDUFA13, H2BC21, DDX3X, H2BC26, TLR4, SUZ12, H4C16, FOXO3, USP25, PCSK9, IKBKG, IRF1, PRIM1, IFI16, KIF23, H2AC4, EEF2K, TRIM24, H2AC8, CHMP4A, FMR1, DHX9, MAPK14, POLA1, TPM3, H3C11, P2RX7, BAX, PRIM2, H2AZ1, CEP55, H3C14, GATA1, GBP5, H3C12, MEFV, NFKB1, ETS1, GSDMA, H3C7, RBBP4, HTRA1, MAP3K20, APIP, CHMP6, H4C14, ZNF532, SMC4, PYCARD, H4C5, H4C1, SESN2, GSDMC, H4C6, LOC102724334, FGF21, H2AX, NLRP1, APOE, CPTP, TREM1, SDHB, MMP1, H2BC10, CD274, SIGLEC15, BSG, SMIM1, H2AC6, ATP6AP1, BRD4, CYCS, CRTAC1, GZMB, TRIM25, CASP5, H3C1, SETD7, H4C2, CHRFAM7A

Column: 12935_2024_3229_MOESM1_ESM.xlsx-Table_S1-Unnamed_7; 12935_2024_3229_MOESM1_ESM.xlsx-Table_S1-Unnamed_11
Genes (27): TREM2, DHX9, NLRP6, CASP6, ZBP1, MAP3K20, DPP9, PYCARD, GSDMB, NLRP3, GZMA, AIM2, GSDMD, NLRP1, CASP1, GSDMC, GSDME, NLRC4, CASP8, GZMB, NAIP, MEFV, APIP, GSDMA, NLRP9, CASP4, ELANE

Column: 12935_2024_3229_MOESM1_ESM.xlsx-Table_S1-Unnamed_8
Genes (27): IL18, CHMP7, CHMP4A, CASP4, CHMP2B, CHMP4B, TP63, GSDMD, ELANE, BAX, IRF1, IL1A, GZMB, CHMP3, HMGB1, IL1B, CASP5, GSDME, CASP1, CHMP2A, IRF2, TP53, CHMP4C, CHMP6, BAK1, CASP3, CYCS

Column: 12935_2024_3229_MOESM1_ESM.xlsx-Table_S1-Unnamed_9
Genes (42): H2BC11, H2BC1, H2BC15, H2BC14, H2BC9, GSDME, H3-3A, EZH2, H2AZ1, H2AX, H3C1, H2AC7, H2BC13, H2AC20, H2AJ, H2AB1, DNMT3A, H2BC21, H2BC3, RBBP7, H2AC14, H3C15, H2AC6, H2BC12, H2BC12L, H2AZ2, H2AC4, POLA1, POLA2, PRIM1, H4C1, H2BC17, H2BC26, RBBP4, DNMT3B, H2BC4, EED, H2BC5, H2AC18, SUZ12, DNMT1, PRIM2

Column: 12935_2024_3229_MOESM1_ESM.xlsx-Table_S1-Unnamed_10
Genes (10): CASP1, CASP5, CAMP, APIP, AIM2, IL36G, TUBB6, IL1B, IL18, NLRC4

Column: 12935_2024_3229_MOESM1_ESM.xlsx-Table_S5-Table_S5_Detail_information_of_the_HPA_patients_and_the_antibodies; 12935_2024_3229_MOESM1_ESM.xlsx-Table_S6-Table_S6_Premier_sequences_for_qRT-PCR_analysis
Genes (9): CXCL8, PRDM1, SEZ6L2, IFI27, TRAF6, PYCARD, GJA1, SIGLEC15, H2BC8
